Paper: PMC1410740
Gene lists read by software from the paper's tables and supplementary files (Rummagene). Names were converted to human gene symbols, whatever the organism studied; row order is not kept.

Column: bcr1337.nxml--Control_gene
Caption: for normalization of the relative concentrations of mRNA were identified using the GeNorm software [**2**]  Stability factor M for cell lines and tumoursCPSF6CYPATBPHNRPMPBGDTAF1CHPRTGAPDPFKP
Genes (9): GAPDH, HPRT1, CPSF6, HNRNPM, TBP, PPIA, TAF1C, PFKP, HMBS
